Paper: PMC4937102 (part 1 of 2)
Gene lists read by software from the paper's tables and supplementary files (Rummagene). Names were converted to human gene symbols, whatever the organism studied; row order is not kept.

Column: 12035_2015_9296_MOESM7_ESM.xlsx-Differentiation_candidates_0_05-ILMN_Gene
Caption: ‘plasticity’ candidate genes (changed in FBS but not BMP4 differentiation, Fig. 2b and Table **S6**)  (XLSX 586 kb)
Genes (311): ABCA1, ABCB8, ACADS, ACBD3, ACBD5, ACR, ACSS2, ACY3, AFG3L2, AK1, AK2, AKT1S1, ALDH5A1, ANAPC10, ANP32A, ARAP3, ARL2BP, ARMC7, ARMC8, ARNT, ASB3, ASB6, ASNS, ASPSCR1, ATG2B, ATP5F1D, ATP5F1E, ATP6V1D, ATXN10, AUP1, AZIN1, B3GAT3, B9D2, BAZ2A, BBX, BCAP31, BLMH, BORCS5, CCDC66, CCDC82, CCNL1, CDK11B, CDK12, CELA1, CELSR3, CEMIP2, CETN2, CHD4, CHMP7, CIAO3, CLINT1, CLK4, CNTFR, COMMD2, COX5A, CRKL, CROCC, CRTC1, CRYBG3, CSRNP2, CTPS2, CTSS, CXXC1, DAGLB, DGCR2, DGCR6, DLST, DMTF1, DNAJA3, DTWD1, DYNC1LI2, ELANE, ELF2, ELMOD2, EMP1, ENPP4, ERF, EXOC4, FBXO28, FBXO32, FCHO1, FHIT, FSD1, GDI2, GEMIN7, GLUL, GMFG, GNA12, GOLGA2, GPS2, GRK5, GSTM1, HACL2, HAGH, HBS1L, HDHD2, HERC4, HIPK2, HOXA4, HSD17B11, HSD3B2, HTR2B, IER2, ING5, INO80C, IPPK, IRF2BP1, IRGQ, KCNA2, KCNK4, KCNN1, KCNN2, KHDRBS3, KIFAP3, KLHL13, KLHL2, KLHL7, KLHL9, LENG1, LENG8, LETMD1, LGTN, LHFPL2, LMO2, LRP6, LRRC10, LRRC46, LRRC8D, LTBR, LYPD6, MAD2L2, MAP2K3, MAPKAPK2, MARCHF7, MECR, MED16, MED26, MEPE, MKNK2, MMD2, MMP2, MPO, MRM3, MRPL54, MRPS34, MSN, MTA1, MTERF4, NAP1L3, NDFIP2, NDUFA12, NDUFA2, NDUFC1, NDUFS2, NDUFS7, NEDD8, NELL2, NEMF, NFATC1, NFKBID, NFKBIE, NLN, NONO, NQO1, NT5M, NUDT12, NUDT8, NUP155, OSCAR, OXCT1, PAIP1, PBX2, PBX4, PCNT, PDE5A, PDGFC, PDIK1L, PHLDA2, PIGP, PIR, PITPNC1, PLAU, POLM, POU6F1, PPM1B, PPP1R11, PPP1R14C, PPTC7, PRKAR1A, PSD3, PSMB7, PSMD10, PTGES2, PTPRR, PYGM, RABEP1, RAC1, RAF1, RANBP2, RAP2A, RASSF7, RBAK, RBFOX2, RELA, RGS9BP, RIOK3, RNF138, RNF144A, RNF145, RNF40, ROCK2, RPL37, RPS6KA4, RTL6, RUNX1, SALL2, SCHIP1, SCRN2, SEC14L2, SEC22C, SEC23A, SELENOF, SERPINF2, SERTAD4, SGIP1, SGK3, SHOX2, SLC1A2, SLC25A36, SLC25A4, SLC30A1, SLC35E3, SLC35F1, SLC35F3, SLC37A3, SLC9A8, SLCO2B1, SMARCD2, SNAI3, SNX10, SNX30, SNX5, SON, SPAG9, SPIRE1, SPRR2F, ST7, STARD7, SULT1E1, SUMF1, SUPT4H1, SVBP, SWAP70, SYN1, TAF3, TAP1, TCF20, TDRD12, TEX11, TEX2, TICAM1, TLNRD1, TMCC2, TMED4, TMEM107, TMEM116, TMEM131, TMEM169, TMEM63B, TMEM82, TNFSF13B, TNR, TOE1, TPRKB, TRAF2, TRAPPC2L, TRIM16, TRIM33, TRIP12, TRPM7, TTC36, TTLL1, TTLL9, TUFT1, TWF2, TXNDC12, UBAC1, UBE2G1, UBE4A, UHRF2, USE1, USP13, VANGL2, VAPB, VEGFA, VMA22, VMP1, VSTM2B, WDR13, WDR37, WDR93, WHR1, WNT8B, ZBTB26, ZBTB5, ZBTB7C, ZC3H13, ZFP3, ZMPSTE24, ZMYND11, ZSCAN21

Column: 12035_2015_9296_MOESM7_ESM.xlsx-Plasticity_candidates_0_05-ILMN_Gene
Caption: ‘plasticity’ candidate genes (changed in FBS but not BMP4 differentiation, Fig. 2b and Table **S6**)  (XLSX 586 kb)
Genes (274): ABCA9, ABCF1, ABCF2, ACSS2, ACTN4, ACTR1B, ADCY9, ADH5, ANKRD13B, ANKRD50, AP1S1, APPL1, ARL16, ARL5A, ARRB2, ASIC1, ATF4, ATL3, ATN1, ATP10A, ATP4A, ATPSCKMT, B3GAT1, BCL2L1, BDNF, BPNT2, BTBD3, BTBD9, CALCRL, CCDC47, CEP85, CEPT1, CFL1, CHMP4B, CHST12, CLDN12, COIL, COL6A1, COPB2, COPS7B, COQ6, COQ7, COX10, COX7A2, CPAP, CSDE1, CSNK2A1, CTDP1, CTXN1, CYB5R3, DAB1, DAP3, DDX54, DERL2, DHRS7, DHX57, DLK2, DNASE1L1, DPP9, EGLN3, EIF2B4, EIF2B5, ELOVL2, ELP1, EMC6, EN2, ESD, ESRRB, EXOSC2, FABP5, FAM13A, FAM20B, FBH1, FECH, FGF1, FOXA1, FZD5, GALE, GANAB, GBX2, GFUS, GGNBP2, GINS3, GNPTAB, GOT1L1, GPC4, GSTM2, GTF2E1, GTF2H1, GYG1, H1-0, HCN2, HDDC2, HIC2, HMBOX1, HMBS, HPS3, HSPA9, HYOU1, IDE, IFI27, IFIT3, IFT20, IGSF8, IK, IL10RB, ING2, IRAK4, JAM2, JAZF1, KANK4, KCNC4, KCNH5, KLF6, LAMC2, LIMK1, LNX2, LTBP3, LUC7L, LYPLA2, M6PR, MAP3K11, MAPK4, MARCHF8, MBD1, MDFIC, MED13L, MLC1, MLLT3, MNAT1, MORN4, MPP1, MRPL43, MRPL46, MRPL50, MRPS27, MRPS35, MRPS9, MSH2, MTO1, MUS81, MXRA8, MYCL, NDUFB2, NFKB1, NISCH, NOXO1, NRP1, NSFL1C, NUDT6, OGN, OMG, P2RY14, P3H2, PABPN1, PANK4, PCBP3, PCGF1, PDE6D, PDLIM2, PEG3, PFKP, PLEKHA2, PLEKHG2, POLR1G, PPA2, PPIC, PPME1, PPP2R5D, PPP3R1, PPP6R3, PRDX5, PRELID3B, PRPF40A, PSMB5, PSMC5, PSMD4, PTP4A2, PWP1, QRSL1, QTRT1, RAD9B, RBFOX2, RBM14, RBM38, RBM42, RCC1L, RCE1, RCOR1, RETREG2, RHOJ, RNASEK, RNF11, RNGTT, RPL27A, RPL29, RRN3, RRP1B, RSU1, RUFY3, SAE1, SAMD5, SAR1B, SCG2, SEC24D, SEMA6A, SGCB, SH3KBP1, SHROOM3, SIAH1, SLC25A26, SLC2A1, SLC35A4, SLC35H1, SLC41A2, SLC44A2, SLC66A2, SLC68A1, SLCO3A1, SLF2, SMARCA4, SNRNP70, SPG7, SRP14, SRP9, SRPK3, SRPX2, ST3GAL6, STX5, SUPT5H, SURF1, SYNGR2, TAF12, TBC1D9B, TECR, TERF2IP, TFB1M, TGFB3, TGIF1, THAP12, TIMM17A, TMEM176B, TMEM209, TMEM41B, TMEM53, TMX1, TNFRSF12A, TNFRSF21, TNFRSF25, TNNC1, TOLLIP, TOP2B, TPD52L2, TRAP1, TRERF1, TRIM46, TSC22D1, TSC22D2, TSFM, TTC4, TUT1, UBOX5, UNC119B, UNG, VARS2, VPS25, WDR77, WNK1, YKT6, YLPM1, ZC3H18, ZFAND6, ZFP64, ZGPAT

Column: 12035_2015_9296_MOESM7_ESM.xlsx-Differentiation_UPSTREAM-Upstream_Regulator
Caption: ‘plasticity’ candidate genes (changed in FBS but not BMP4 differentiation, Fig. 2b and Table **S6**)  (XLSX 586 kb)
Genes (128): ACAT1, ACSL1, ADAMTS9, ADGRG1, ADORA3, AGT, AHCTF1, ALS2, AMBP, APOA1, ATF2, ATP9A, AXL, BCOR, BRD2, CAPN1, CCNA1, CCR1, CEBPG, CELA1, CNMD, COL18A1, CSF1, CTNNB1, CUX1, DERL1, DIAPH1, DOCK1, DPP3, EFEMP1, EGF, ENC1, ERAP1, F7, FBLN2, FGF3, FOXD2, FOXO1, GABPA, GFI1, GSTZ1, HGF, HOXB5, HS6ST1, HTATIP2, IBSP, IFI30, IGF1R, IGFBP7, INHBA, ITGA3, KIF26B, KMT5A, L3MBTL1, LAMA1, LAMA4, LAMC2, LIMD1, LIPA, LRRC17, MAPK1, MARCHF8, N4BP2L2, NELFB, NFATC2IP, NFE2L3, NFYB, NLRC5, NMNAT1, NOS1, NPAS4, NREP, NUB1, OPN4, ORAI1, OSM, OVGP1, PDGFD, PHGDH, PIAS3, PLXND1, PNPLA8, POR, PPARGC1B, PRDX6, PREB, PREX1, PRKAR2A, PRKCZ, PSG1, PSMB9, PTEN, PYDC2, RALA, RASGRP2, RBPJL, RFC1, RLN2, RORC, RSL1D1, RUNX2, S100A14, SALL1, SART1, SCGB3A2, SEMA3F, SEMA4A, SERPINB5, SFRP2, SNTB1, SOAT2, SOS1, SPINT2, SPOCK1, SRC, STARD3, STAT5B, STX12, TAPBP, THBS1, TIMM50, TP63, TRIM63, TRPS1, WSB1, XDH, ZBTB7A, ZFP91

Column: 12035_2015_9296_MOESM7_ESM.xlsx-Plasticity_UPSTREAM-Upstream_Regulator
Caption: ‘plasticity’ candidate genes (changed in FBS but not BMP4 differentiation, Fig. 2b and Table **S6**)  (XLSX 586 kb)
Genes (80): ACVR1, ADCY3, AFP, AGPS, ATP4B, BMP1, BPTF, BSN, CADPS2, CARF, CCN4, CFLAR, CIAPIN1, CLCN3, CSF3, CTNNB1, EEF2K, EIF2B3, ERRFI1, FMR1, FOLR1, GABRA5, GAS6, GCM1, GLRX3, GNAT1, GNG2, GRIN2A, GRM5, GRM7, GRPR, GTF2E2, HCN1, HIF1A, HIP1, HNF4A, IL2, IMPACT, KLF13, LMCD1, LY6D, LYL1, MAPK8IP2, MS4A2, NELFB, NEU2, NFATC4, NFE2L2, NGF, NRF1, NUPR1, NXF3, P2RX4, PBK, PPP3CB, PTPRT, RAC2, RAI1, RBBP7, RCE1, REEP5, RELN, REST, ROR1, RRAS, SGCA, SH3RF1, SNCA, SNCAIP, SNF8, SPON2, STAT4, SYNPO, SYVN1, TBK1, TCOF1, TGFBR2, TNF, TRAPPC9, UNG

Column: 12035_2015_9296_MOESM5_ESM.xlsx-bmp4_v_fbs_0_05-ILMN_Gene
Caption: BMP4 and FBS astrocytes and identified 1,775 probes (1,579 genes, Fig. 2a and Table **S4**)  (XLSX 1,381 kb)
Genes (1351): AARD, ABCA9, ABCB8, ABCB9, ABCC5, ABCD3, ABHD1, ABI3, ABTB3, ACADL, ACADS, ACADVL, ACAT2, ACER3, ACO2, ACOT1, ACOT7, ACSL1, ACSL3, ACSS1, ACSS2, ACTA2, ACTN1, ACTN4, ACY1, ADAM23, ADAMTS16, ADAP1, ADCY2, ADGRB2, ADHFE1, ADIPOR2, ADORA1, AEBP1, AGGF1, AGPAT3, AHDC1, AHNAK, AK2, AK5, AKAP1, AKAP12, AKAP14, AKT3, ALAD, ALAS1, ALDH18A1, ALDH1L2, ALDH2, ALDH3B1, ALDH4A1, ALDH5A1, ALG5, ALG8, ALYREF, AMOTL2, AMPH, ANKRD12, ANKRD50, ANLN, ANP32A, ANP32E, ANXA6, AP2B1, AP3M1, APBB1, APOBEC1, APOC1, APPL2, APRT, AQP11, AQP9, ARHGAP12, ARHGAP18, ARHGAP20, ARHGDIG, ARHGEF4, ARL16, ARL2, ARL2BP, ARL4A, ARL4C, ARL5A, ARL6IP5, ARMC6, ARMCX2, ARPC1B, ARPC3, ARPP21, ARRDC3, ARRDC4, ART3, ASAH1, ASAP2, ASCL1, ASH2L, ASIC1, ASNS, ASS1, ASTN1, ATAD3A, ATF5, ATMIN, ATN1, ATOH8, ATP10A, ATP13A4, ATP1A2, ATP1B2, ATP5F1B, ATP5F1C, ATP5MG, ATP6AP1, ATXN2, AXIN2, B3GAT1, B3GNT5, BACE2, BAG1, BAHD1, BAX, BBOX1, BBS4, BBS7, BBX, BCAN, BCAS1, BCCIP, BCKDHA, BCL2L1, BCL2L2, BCOR, BCS1L, BDH1, BDH2, BDNF, BEX2, BEX3, BEX4, BICC1, BID, BLMH, BLVRA, BMP1, BMPER, BMPR1A, BMPR1B, BOLA2, BOLA3, BPNT1, BSCL2, BZW2, C1GALT1C1, C3, CAB39L, CACHD1, CACNA1H, CACNG4, CADPS, CALCA, CALML4, CAMK2A, CAMK2B, CAMKK2, CAP1, CAPN1, CAPN13, CAPZB, CASKIN1, CASP2, CAVIN2, CBFB, CBR3, CC2D2A, CCDC28B, CCDC66, CCDC85B, CCDC88C, CCL25, CCND1, CCNG1, CD47, CD63, CD9, CDC23, CDC42EP3, CDC42EP4, CDH6, CDK10, CDK16, CDK20, CDK2AP2, CDK5RAP2, CDKN1A, CDKN2A, CEBPB, CELA1, CFI, CFL1, CHAC1, CHD4, CHI3L1, CHIC2, CHMP4B, CHN2, CHRNA4, CHST10, CHST8, CIART, CLDN10, CLIC1, CLIC4, CLIP4, CMTM5, CNKSR2, CNTN1, COG8, COIL, COL4A1, COL4A5, COL5A1, COL9A2, COPG1, COPZ2, COQ5, COQ6, CORO1C, CORO2B, COX10, COX18, COX19, COX5A, COX6B1, COXFA4, CP, CPLX1, CPNE8, CPT2, CPXM1, CRIP2, CRKL, CRYAB, CRYBG3, CRYGS, CSDE1, CSPG5, CSRP1, CSTF3, CTNNA1, CTNNAL1, CTPS1, CTSL, CTXN1, CUX2, CXADR, CXCL10, CXXC1, CYB5B, CYC1, CYFIP2, CYP51A1, CYP7B1, DAP3, DAPK1, DAW1, DBT, DCLK1, DCLK3, DCTD, DCUN1D3, DDIT3, DDO, DDX17, DDX25, DDX47, DEFB1, DENND2B, DENND3, DEPTOR, DGAT2, DHCR24, DHRS7B, DLST, DNAJA3, DNAJB1, DNAJB6, DNAJC3, DNAJC7, DNALI1, DOCK4, DOLK, DPP7, DPP8, DPYSL2, DPYSL5, DRC3, DTNA, DUS4L, DUSP15, DUSP16, DUSP4, DUSP6, DYNC2LI1, DYNLL2, DYNLRB2, DYRK1B, DYRK3, E2F6, EARS2, ECE1, ECH1, ECHS1, ECI1, ECI2, ECM2, EDNRB, EEF1D, EEF2K, EEIG1, EFEMP2, EFS, EFTUD2, EGFR, EGLN3, EGR4, EI24, EIF2AK2, EIF2B4, EIF2B5, EIF3G, EIF3I, EIF4A1, EIF4E2, ELF1, ELK3, ELOVL6, EMP1, EN2, ENC1, ENO1, ENOX1, ENTPD5, EPM2AIP1, EPN2, EPS15, ERF, ERGIC1, ERH, ERI2, ERMP1, ESD, ESR1, ESRRA, ETFB, ETHE1, ETS1, ETV4, ETV5, EVA1A, EXOC4, EXTL3, F8A1, FAAH, FABP5, FADS1, FADS2, FADS3, FAM114A2, FAM13C, FAM20A, FAS, FASTK, FBXL5, FBXO32, FBXO36, FBXO42, FBXO6, FDPS, FERMT2, FGF1, FGFR2, FGL1, FHIT, FHL1, FHOD1, FIS1, FJX1, FKBP11, FKBP2, FKTN, FLAD1, FLOT1, FLOT2, FLT1, FMNL3, FMO1, FMOD, FN3K, FOLR1, FOSB, FOXN2, FOXO1, FRAT2, FRMD6, FSTL1, FUNDC1, FURIN, FUS, FXN, FXYD6, FZD3, FZD5, FZD7, G0S2, G3BP2, GAB1, GABRG1, GAD1, GADD45A, GALE, GALNT10, GANAB, GAPDH, GAR1, GAS7, GATA2, GATB, GBP2, GBP3, GBX2, GCH1, GDE1, GDI1, GDPD1, GDPD2, GDPD5, GEMIN7, GFAP, GFPT2, GGT7, GHITM, GJA1, GLDC, GNA13, GNA14, GNAI2, GNL3, GNPAT, GOLM1, GORASP2, GOSR2, GOT1L1, GOT2, GPC1, GPC3, GPC4, GPD2, GPER1, GPHN, GPR108, GPR158, GPR162, GPR19, GPR85, GPRC5B, GPSM1, GPT2, GPX8, GRINA, GRIP1, GRIPAP1, GRK6, GSC, GSTM1, GUSB, H1-0, H1-10, H2BC21, H4C3, H4C9, HACL2, HBEGF, HBP1, HCN2, HDAC8, HDDC2, HDGF, HDHD5, HEATR1, HEATR5A, HECA, HECW2, HEG1, HERPUD1, HES6, HEXIM1, HEY1, HFE, HGH1, HHATL, HIP1R, HK3, HM13, HMGA1, HMGCL, HMGN3, HNRNPA2B1, HNRNPC, HNRNPH1, HNRNPLL, HPS3, HPX, HS3ST1, HS6ST1, HSD11B1, HSD17B11, HSD17B12, HSD17B8, HSD3B2, HSF1, HSPA9, HSPB2, HSPD1, HSPG2, HSPH1, HTRA1, HUS1, ICOS, IDE, IDH3A, IDH3B, IFIT2, IFITM2, IFITM3, IFITM5, IFNGR1, IFT122, IFT20, IFT38, IFT81, IFT88, IGDCC4, IGFBP2, IGFBP3, IGFBP5, IGSF11, IGSF9, IL10RB, IL17D, ILF3, IMMP2L, IMMT, IMP4, INSIG1, INSIG2, IP6K1, IQCB1, IRF2, IRS2, ITGA1, ITGA3, ITGB1BP1, ITPK1, ITPR1, ITPR2, JAK2, JAM2, JAM3, JAZF1, KANK3, KANK4, KAT5, KCNA2, KCNE5, KCNIP3, KCNJ9, KCNMB4, KCNQ2, KCTD10, KCTD12, KCTD15, KCTD5, KDELR3, KDM1B, KDM3A, KIF21B, KIFAP3, KLF2, KLHL21, KLHL23, KMT5C, KNDC1, KY, KYAT1, LALBA, LAMC1, LAMC2, LAMP2, LAMTOR2, LARS2, LATS2, LBH, LBP, LCA5, LDHA, LENG8, LGALS3BP, LGALS4, LGMN, LHFPL2, LIAS, LIMK1, LIMK2, LMAN2L, LMF1, LMNB1, LMO2, LMO4, LMTK1, LPIN1, LPL, LPO, LRIG1, LRIG3, LRP4, LRRC28, LRRC8A, LRRFIP1, LRRK1, LRRN1, LSAMP, LSM6, LTBP3, LUC7L, LXN, LY6S, LYNX1, LYPD1, LYPLA2, LZTS3, MAGI1, MANBA, MAP2K3, MAP2K7, MAP3K12, MAP3K8, MAPK1, MAPK10, MAPK4, MAPK6, MAPKAPK2, MAPT, MARCKSL1, MARS2, MATN4, MBIP, MCM4, MCM5, MCM6, MCPH1, MDGA2, ME3, MECP2, MED15, MED4, MEST, METRN, MFGE8, MFN1, MFN2, MFSD1, MGLL, MGST1, MIA2, MID1, MID1IP1, MKNK2, MLF1, MLST8, MMD, MMD2, MMP15, MMP16, MMP2, MNAT1, MOB3B, MORF4L1, MORF4L2, MPDU1, MPDZ, MPO, MPP1, MPST, MR1, MREG, MRM3, MRPL12, MRPL14, MRPL46, MRPL48, MRPS12, MRPS16, MRPS24, MRPS26, MRPS34, MRPS35, MRTO4, MSMO1, MSN, MSRB1, MSRB2, MTA3, MTMR11, MTUS1, MX2, MXRA8, MYCBP2, MYCBPAP, MYCL, MYH10, MYO10, MYO18A, MYRIP, NAA10, NADK, NANOS1, NAPEPLD, NCAM1, NCAN, NCAPD2, NCAPH, NCK1, NCOA6, NCSTN, NDFIP1, NDFIP2, NDN, NDST1, NDUFA10, NDUFA12, NDUFA13, NDUFA8, NDUFA9, NDUFB8, NDUFC1, NDUFS7, NDUFV1, NDUFV2, NECTIN2, NECTIN3, NEDD9, NEGR1, NELL2, NES, NEU1, NEUROG2, NF1, NFAT5, NFIC, NFKB1, NFKBIE, NFRKB, NGEF, NIBAN2, NIPA1, NKD2, NLN, NME1, NME2, NME5, NME7, NMT1, NPEPL1, NPHP1, NPM3, NPTN, NR1H2, NR1I4, NRARP, NRN1, NRP1, NRXN1, NRXN2, NSG2, NT5M, NTHL1, NTRK2, NTSR2, NUAK1, NUAK2, NUCKS1, NUDC, NUDT10, NUDT19, NUDT4, NUDT8, ODC1, OGFRL1, OGN, OLFM2, OLFML2B, OLFML3, OLIG1, OMD, OMG, ORMDL3, OSBPL9, OSMR, OXCT1, P2RY1, P3H2, PACSIN3, PADI2, PALLD, PALM, PANX1, PAOX, PARL, PARP1, PARVA, PBX1, PBX2, PCCB, PCYOX1, PCYT1B, PCYT2, PDE1B, PDE4D, PDE4DIP, PDGFB, PDGFRL, PDIA3, PDIA4, PDLIM2, PDLIM3, PDLIM4, PDLIM7, PDP1, PDXDC1, PDXP, PDZD11, PDZD8, PDZRN3, PEA15, PEF1, PELI1, PEX11A, PFDN2, PFKM, PFKP, PGP, PHB2, PHLDA2, PHLDA3, PHLDB1, PI4K2B, PI4KA, PIBF1, PICALM, PIGT, PIK3R1, PIK3R3, PKNOX1, PKP2, PLEKHA2, PLEKHA6, PLEKHB1, PLEKHB2, PLEKHF2, PLEKHG2, PLEKHG3, PLEKHG5, PLEKHO2, PLOD1, PLOD2, PLPBP, PLPP3, PLSCR2, PLTP, PLXNA2, PODXL, POLD2, POLD4, POLDIP3, POLR1A, POLR1E, POLR1G, PORCN, POU3F1, POU3F4, PPA2, PPFIBP1, PPIF, PPM1A, PPM1L, PPP1R11, PPP2CB, PPP2R3C, PPP3CA, PPP3R1, PPP4R1, PPP6R3, PPTC7, PRDX4, PRDX5, PRELID3B, PRELP, PRICKLE1, PRKCB, PRKRIP1, PRMT1, PRODH, PROX1, PRPF18, PRPF19, PRPS1, PRR18, PRRG2, PRTG, PSD2, PSEN1, PSIP1, PSMB10, PSMD13, PSMD4, PTGDS, PTGR3, PTK2, PTN, PTPN11, PTPN9, PTPRM, PUF60, PUS1, PUS7L, PWP2, PXMP4, PYGB, PYGL, QRSL1, RAB11B, RAB11FIP5, RAB12, RAB13, RAB31, RAB32, RAB6A, RAB8A, RAB8B, RABAC1, RABL2A, RAD23B, RAD54L, RAD9A, RAD9B, RAF1, RALB, RALY, RAMP2, RANBP10, RANGRF, RASL11A, RASL11B, RASSF2, RASSF4, RBAK, RBBP7, RBMS1, RBMS3, RCAN1, RCC1L, RCE1, RDH5, REEP1, REEP5, RELL1, RENBP, RETSAT, RFC5, RFX1, RFX2, RFX4, RGL1, RGR, RGS2, RGS6, RGS7BP, RHOBTB2, RHOC, RHOJ, RNASE1, RNASEH2C, RND2, RNF144A, RNF167, RNF2, RNF25, RNF6, RNFT2, RNPEPL1, ROM1, RORC, RPF1, RPL27A, RPL3, RPL38, RPL3L, RPS11, RPS6, RPS6KA5, RRAGC, RRP1B, RSAD1, RSAD2, RTN1, RTN4IP1, RUFY3, RUVBL1, S100A1, SAE1, SALL1, SALL2, SAMD14, SAMD9L, SAMHD1, SAP30, SAR1B, SARAF, SAT2, SBDS, SBK1, SCAMP5, SCARA5, SCARB2, SCLY, SCML4, SCP2, SDAD1, SDC2, SDC3, SDC4, SDHB, SDHC, SEC11A, SEC14L2, SEC23A, SEC24D, SEC63, SEL1L, SELENON, SEMA4B, SERGEF, SERPINF2, SERPING1, SERTAD1, SESN1, SF3A1, SFRP1, SFXN1, SFXN5, SGCB, SGIP1, SGK3, SGPP1, SH3BGRL3, SH3GL2, SH3PXD2B, SHMT2, SHROOM3, SIPA1L1, SIX1, SKIL, SKP1, SLC12A2, SLC12A8, SLC13A4, SLC16A4, SLC16A9, SLC1A2, SLC1A4, SLC22A14, SLC23A2, SLC24A3, SLC25A11, SLC25A12, SLC25A15, SLC25A20, SLC25A34, SLC25A42, SLC29A3, SLC2A1, SLC2A13, SLC2A6, SLC30A1, SLC31A1, SLC35A1, SLC35A4, SLC35B4, SLC35E3, SLC35H1, SLC37A3, SLC41A2, SLC4A2, SLC4A3, SLC4A8, SLC5A6, SLC68A1, SLC6A11, SLC6A8, SLC6A9, SLC7A11, SLC7A4, SLC8A1, SLCO3A1, SLF2, SMARCD2, SMARCE1, SMOC1, SNN, SNRNP70, SNRPA, SNRPD3, SNX15, SNX21, SNX24, SNX25, SNX8, SOD2, SON, SORCS1, SOX2, SOX21, SOX5, SOX8, SPAG6, SPARC, SPARCL1, SPAST, SPATA6, SPIRE1, SPOP, SPRED1, SPRED2, SPSB4, SREBF2, SRI, SRM, SRP9, SRPK3, SRPX2, SRSF10, SRSF5, ST3GAL5, STAG1, STARD13, STARD4, STARD7, STARD8, STAT3, STK17B, STOML2, STX12, SUGP2, SUMO1, SUMO3, SUPT5H, SV2A, SVOP, SYAP1, SYN1, SYN2, SYTL2, TACO1, TACR3, TAF10, TAF15, TAMALIN, TAP2, TARDBP, TATDN2, TBC1D10A, TBC1D2, TCEAL8, TCEAL9, TCF20, TCF3, TDG, TDRD12, TECR, TEF, TFRC, TGFB3, TGFBR3, TGM2, THNSL2, THOC3, THRSP, THYN1, TIMM17A, TIMM44, TIMM8B, TIMM9, TIMP2, TJAP1, TJP2, TKT, TLCD1, TLCD4, TLE1, TLE6, TLNRD1, TLR3, TM2D2, TM4SF1, TMED4, TMEM101, TMEM143, TMEM14C, TMEM17, TMEM176A, TMEM176B, TMEM198, TMEM25, TMEM35A, TMEM47, TMEM59, TMEM63B, TMEM82, TMEM9, TMEM97, TMEM98, TMPO, TMPRSS7, TMSB10, TMX4, TNC, TNFAIP1, TNFRSF10B, TNFRSF12A, TNFRSF19, TOLLIP, TOR1AIP1, TPBG, TPCN2, TPD52, TPH2, TPI1, TPM1, TPM3, TPM4, TPPP, TPST1, TRAF4, TRAP1, TRAPPC3, TRIB2, TRIB3, TRIM16, TRIM62, TRIM9, TRIP10, TRPC3, TSC2, TSFM, TSHZ3, TSPAN17, TSPAN3, TSPAN33, TSPAN6, TSPAN7, TSPOAP1, TSSC4, TTC33, TUB, TUBB2B, TUFT1, TWF2, TWNK, TXNL4A, UAP1L1, UBE2B, UBE2E2, UBE2Q2, UBE4A, UBL5, UBR1, UBTD2, UCHL1, UCK2, UGP2, UHRF2, UPB1, UPP1, UQCR11, UQCRC1, USP18, USP22, USP29, USP7, VAMP1, VAMP4, VAPB, VASN, VAV3, VCAM1, VDAC3, VEGFA, VEGFB, VIM, VMP1, VPS16, VPS33A, VPS37B, VRK3, VTI1B, WBP2, WDR1, WDR37, WDR6, WFDC12, WHRN, WNK1, WNT4, WNT5B, WNT7A, WNT7B, WSCD1, WTIP, WWC1, WWP2, YAP1, YBX3, YEATS4, YKT6, YRDC, ZBTB7C, ZC3H13, ZC3HC1, ZCCHC14, ZDHHC13, ZDHHC14, ZFAND6, ZFHX2, ZFP41, ZFTRAF1, ZMPSTE24, ZMYND11, ZNRD2, ZRSR2, ZSWIM5, ZZZ3

Column: 12035_2015_9296_MOESM5_ESM.xlsx-bmp4_v_fbs_UPSTREAM-Upstream_Regulator
Caption: BMP4 and FBS astrocytes and identified 1,775 probes (1,579 genes, Fig. 2a and Table **S4**)  (XLSX 1,381 kb)
Genes (372): ABL1, ACO1, ACOX1, ACSL5, ADAM15, ADRA1B, ADRA1D, ADRA2B, AGT, AHI1, AHR, AIFM1, AK1, AKR1B1, AKT1, ALDH2, AMER1, ANGPT1, ANGPT2, ANXA2, AP2A2, AP3B1, APP, ARF1, ATF4, ATIC, ATP7B, AVP, AZGP1, BAG1, BARX2, BCL2L12, BDNF, BGN, BMP1, BRD2, BRD4, BTRC, BUB3, CA4, CAPNS1, CBFB, CCDC80, CCN1, CCN2, CCNA1, CCND3, CD40LG, CD44, CD74, CDC42, CDH13, CDH2, CDKN2A, CEBPB, CELA2A, CFTR, CHUK, CIAPIN1, CIP2A, CLDN7, CLOCK, COMMD1, CREB1, CREB3L4, CTH, CTNNB1, CUL4A, CUL4B, CXCR1, CXCR4, CYBA, CYP1A1, DCX, DDB2, DDR1, DDX5, DICER1, DMD, DMP1, DNMT3B, DRD2, DYRK1B, E2F1, EDN1, EDNRA, EGF, EGFR, EHHADH, EIF2AK2, EIF2AK3, EIF2B1, ELOVL5, EMX2, EPAS1, EPO, ERBB2, ERBB3, ERBB4, ERG, ESR1, ESRRA, EZR, F2, FAM3B, FBLN2, FECH, FGF2, FGF7, FGFR3, FHIT, FMR1, FOXO1, FOXO3, FOXO4, GALNS, GAPDH, GATA2, GCG, GCH1, GFI1B, GIPC1, GJA1, GLIS2, GNA15, GNE, GPD1, GRM5, GRP, GUSB, HBEGF, HBP1, HDAC4, HDAC5, HES1, HEXIM1, HEY1, HGF, HHEX, HIC1, HIF1A, HIPK2, HNF4A, HOXC6, HRAS, HSD17B4, HSPA5, HTT, IARS1, ICMT, ID1, ID2, IDH1, IFNE, IFNG, IGF1, IGF1R, IGF2, IGFBP1, IGFBP2, IGFBP3, IGFBP7, IKBKB, IL12A, IL12B, IL2, IL3, IL5, IL6, INS, INSIG1, INSIG2, INSR, IREB2, IRF2, IRS1, ITGA6, ITGB3, ITGB4, JAG1, JAK2, KAT5, KDM2B, KDM4A, KDM5B, KLF15, KLK4, KRAS, LAMC2, LCN2, LEP, LIF, LIMS1, LIMS2, LIN28A, LIN9, LMNB1, LPL, LRPAP1, LTBR, MACROH2A1, MAP2K2, MAPK14, MAPT, MARCHF2, MAX, MB, MECOM, MED13, MED30, MKNK2, MLX, MTG1, MYC, MYCN, MYOD1, NAA10, NANOG, NEK7, NELFB, NEU1, NFE2L2, NFIX, NFKBIA, NGF, NKX2-3, NKX3-1, NME1, NOTCH1, NOTCH2, NPFF, NR1H3, NR3C1, NR3C2, NREP, NRIP1, NTRK1, NTRK2, NUPR1, OGA, OSM, PADI4, PDGFC, PDGFRB, PGR, PIAS1, PIK3R1, PIK3R2, PIWIL2, PKM, PLK3, PML, POR, POU2F1, PPARA, PPARD, PPARG, PPARGC1A, PPARGC1B, PPM1D, PPP3CA, PRKAG3, PRKCB, PRKCZ, PRL, PSEN1, PSMD10, PTEN, PTGDS, PTTG1, RAB1B, RAE1, RAF1, RALBP1, RB1, RBCK1, RBPJ, RCE1, RELB, RET, RHOA, RLN2, RND3, RNF144B, RNF187, RPS6KB1, RRAD, RTN4, RUNX1, RXRA, S100A11, S100A12, S100A6, SALL2, SAT1, SCAP, SDC2, SEL1L, SERPINF1, SHC1, SHH, SKP2, SLC25A13, SLC25A4, SLC29A1, SLC9A1, SMAD2, SMARCA1, SMARCB1, SMOC2, SMURF2, SNED1, SOD1, SOD2, SP1, SP3, SPDEF, SPRY1, SPRY2, SRC, SREBF1, SREBF2, STAT4, STK11, STK4, SUB1, TAF6, TBC1D10A, TBX2, TBX3, TCF7L2, TERT, TFAM, TFRC, TGFA, TGFB1, TGFB3, TGFBR2, THRB, TIMP3, TMBIM1, TMOD1, TNF, TOB1, TOP1, TOPBP1, TP53, TP53INP1, TPPP2, TRAF2, TRIM24, TSC2, TTC5, TWIST1, TXN, TXNIP, TXNRD1, UBE3A, UIMC1, VCAM1, VCAN, VEGFA, VHL, WNT1, WNT5A, WT1, WWOX, XBP1, YEATS4, ZBTB17, ZIC2, ZNF346

Column: 12035_2015_9296_MOESM5_ESM.xlsx-bmp4_v_fbs_CNSonly_UPSTREAM-Upstream_Regulator
Caption: BMP4 and FBS astrocytes and identified 1,775 probes (1,579 genes, Fig. 2a and Table **S4**)  (XLSX 1,381 kb)
Genes (225): ABCB4, ABL1, ACOX1, ACSL5, ADAM15, ADRA1A, ADRA1B, ADRA1D, ADRA2B, AGRN, AHI1, AHR, AIFM1, AK1, ALDH2, AMER1, AMFR, APP, AQP4, ATF2, ATF4, ATP7B, AZGP1, BDNF, BMP1, BRCA1, BRD2, BSCL2, BUB3, CAPN2, CBFB, CCDC80, CEBPB, CFTR, CHEK2, CHI3L1, CHUK, CIAPIN1, CLOCK, COL4A3, COMMD1, CREB1, CREM, CTNNBIP1, CUL4B, CYP1A1, DCX, DDB2, DDX3X, DICER1, DMD, DMP1, DNAJB4, DNMT3B, DRD2, E2F1, EGF, EHHADH, EIF2AK2, EIF2AK3, EIF4E, ELK1, ELOVL5, EPAS1, ERBB2, ERG, ESRRA, ESRRG, FAM3B, FBLN2, FECH, FGF2, FGFR3, FMR1, FN1, FOXO1, FOXO3, FOXO4, GAST, GJA1, GLIS2, GNE, GPD1, HDAC4, HDAC5, HIC1, HIF1A, HNF4A, HOXC6, HRAS, HSD17B4, HTT, IARS1, ICMT, IDH1, IFNG, IFNL1, IGF1, IGF1R, IGF2, IKBKB, IL12A, IL12B, IL17D, IL1B, IL4, IL6R, INS, INSIG1, INSIG2, INSR, IRS1, ITGB1, JUN, KDM2B, KDM5B, KLF15, KRAS, LEP, LGALS1, LIMS1, LIMS2, LIN9, LMNB1, LTBR, MAP2K1, MAP2K7, MAPK14, MAPK7, MAPT, MED13, MED30, MLX, MSTN, MYC, MYCN, NAA10, NEK7, NELFB, NEU1, NFE2L2, NFIX, NFKBIA, NGF, NKX3-1, NOTCH1, NOTCH2, NR1H3, NR3C1, NR3C2, NR4A3, NREP, NRIP1, NUPR1, PADI4, PARK7, PAX6, PDGFC, PIK3R2, PKM, POR, PPARA, PPARD, PPARG, PPARGC1A, PPARGC1B, PRKCZ, PRL, PSEN1, PTEN, PTGDS, PTH, PTTG1, RAE1, RCE1, REST, RLIM, RNF187, RTN4, RUVBL2, SAT1, SCAP, SEL1L, SGPL1, SHC1, SKP2, SLC25A13, SLC9A1, SNCA, SOD2, SP1, SP3, SP4, SPRY1, SPRY2, SRC, SREBF1, SREBF2, STK11, STK4, TAP1, TARDBP, TERT, TFAM, TGFB1, TGFBR2, THRB, TNF, TOB1, TOPBP1, TP53, TPPP2, TREM1, TRIM24, TSC2, TWIST1, TXNIP, UBE3A, VCAM1, VEGFA, WT1, XBP1, YEATS4, ZIC1, ZIC2

Column: 12035_2015_9296_MOESM12_ESM.xlsx-Candidate_regulators_potential-Regulator
Caption: FBS astrocytes or the opposing activation status following TNF-α exposure (Fig. 7 and Table **S11**)  (XLSX 12 kb)
Genes (10): CCND1, ERBB2, ESRRA, FOXM1, INSR, PPARA, PPARG, PPARGC1A, TGFB1, TNF

Column: 12035_2015_9296_MOESM9_ESM.xls-gf_v_bmp4_UPSTREAM-Upstream_Regulator
Caption: with pathways including control of cell cycle, p53, cancer-related pathways and TNF-related pathways (Table **S8**)  (XLS 2,217 kb)
Genes (393): ACOX1, ACTB, ACVR1, ACVR2A, ACVRL1, ADAM10, ADAM15, ADAM17, ADAMTS9, ADCY5, AGO1, AGO2, AGO3, AGO4, AGT, AHR, AKT1, ALDH1A2, ALOX12, ANGPT2, ANP32A, APAF1, APBB1, APLP2, APOE, APP, AR, ARID1A, ARNT, ARNT2, ASCL2, ATF6B, ATG5, ATP2A1, ATP2B2, ATP7B, ATP9A, BACE1, BAG1, BCAR1, BDNF, BECN1, BMP10, BMP2, BMP4, BMP6, BMP7, BRAF, BRCA1, BRD2, CAMK2N2, CAPN2, CAPNS1, CAT, CAV1, CAV3, CCDC80, CCN2, CCNC, CCND1, CD247, CD38, CD40LG, CD44, CDH1, CDH16, CDK5, CDKN1A, CDKN1C, CDKN2A, CDX1, CEBPB, CEBPE, CGA, CHI3L1, CHRM3, CHUK, CIP2A, CLOCK, COL18A1, COMMD1, CREB1, CSF1, CSF3, CTNNB1, CXCR1, CXCR4, CYP51A1, DDX17, DDX20, DICER1, DKK1, DMD, E2F1, E2F2, E2F3, EDN1, EDNRB, EGF, EGFR, EGLN1, EGLN2, EGR2, EIF2AK2, EIF2AK3, EIF4G1, EIF4G2, ELOVL5, EP400, EPAS1, EPHB4, EPO, EPOR, ERBB2, ERBB3, ERBB4, ERG, ERN1, ERVW-1, ESR1, ESR2, ESRRA, F10, F2, FGF1, FGF2, FGFR2, FLT1, FN1, FOXC1, FOXO1, FOXO3, FOXO4, FRK, GAST, GCK, GDF2, GLI1, GLI2, GNA12, GNA15, GNE, GNRH1, GPC1, GPD1, GPI, GRN, H1-1, H1-6, HBEGF, HCFC1, HDAC4, HDAC9, HGF, HIC1, HIF1A, HIF3A, HIPK2, HMGCR, HOXA5, HOXC6, HRAS, HTATIP2, HTT, ICMT, ID1, ID2, ID3, IFNG, IGF1, IGF1R, IGF2, IL2, IL24, IL3, IL5, IL6R, IL6ST, INSIG1, INSR, IRS1, ITGA5, ITGB1, JARID2, KDM5B, KEAP1, KLF2, KLHL2, KRAS, L1CAM, LAMA4, LAMC1, LDLR, LEPR, LIF, LMNA, LMNB1, LMO1, LNX2, MAP2K2, MAP2K4, MAP2K6, MAP3K1, MAP3K14, MAPK1, MAPK14, MAPK8IP3, MAPT, MATK, MB, MECP2, MED13, MED6, MIF, MRTFA, MRTFB, MSGN1, MT3, MTDH, MTG1, MTHFR, MYBL2, MYC, MYCN, MYOD1, NAMPT, NAT8, NCOR2, NCSTN, NELFB, NEUROG2, NFE2L2, NFIC, NFIX, NFKB2, NFKBIA, NFYA, NGF, NGFR, NME1, NOG, NOTCH1, NOX4, NQO1, NQO2, NR0B2, NR1I2, NR3C1, NR3C2, NR4A3, NRAS, NREP, NRF1, NRG1, NRG2, NRP1, NTRK1, NTRK2, NUCLEOLIN, NUPR1, OGA, OLIG2, OSM, PAK1, PARP1, PAX3, PDGFD, PES1, PGF, PIGA, PIK3CG, PIK3R1, PIM1, PKM, PLAU, PLN, POR, POU3F1, PPARA, PPARG, PPARGC1B, PPP1R14B, PPP1R15A, PPP3CA, PRKAA2, PRKAG3, PRKCB, PRKCE, PRKCZ, PRKD1, PRKDC, PRL, PRNP, PSAP, PSEN1, PTEN, PTGER2, PTH, PTK2, PTPN11, PTTG1, PXN, PYCARD, RACK1, RAE1, RAX, RB1, RBL1, RCE1, RECK, RELB, RELN, RET, RHOJ, RLN2, RNF17, RTN4, RUNX1, RUVBL2, RXRA, S100B, SATB1, SCAP, SCUBE3, SEMA3F, SFRP4, SH2B3, SHH, SIM1, SLC13A1, SLC25A13, SLC5A8, SMAD1, SMARCA4, SMARCB1, SNAI1, SNAI2, SNCB, SOAT1, SOD1, SOX10, SP3, SPDEF, SPP1, SPRY1, SPRY2, SRC, SREBF1, SREBF2, STAT4, STK11, SUB1, SULF2, SUMO3, SYVN1, TAF4, TAGLN, TCF3, TCF7L2, TEAD4, TERT, TFEB, TGFA, TGFB1, TGFB3, TGFBR2, THBS1, THPO, TIMP3, TNF, TNFSF10, TOP1, TP53, TP63, TRAF6, UBA1, UPF2, VCAM1, VEGFA, VEGFC, VEGFD, VHL, WNT1, WNT3A, WWOX, XDH, YES1, YY1, ZAP70, ZIC1, ZIC2, ZNF202, ZNF350
